Paper: PMC12664458
Source: Rummagene, which extracts columns of genes from supplementary tables. Genes are given as human symbols even where the study used another organism, and not in the table's order.

Column: main.nxml-Table_3-Gene_symbol; main.nxml-Table_4-Receptor
Genes (11): FOS, IL6, TNF, KDR, IFNG, CDC42, NFKB1, CXCL8, IGF1, CASP3, AKT1
